Paper: PMC5976510
Source: Rummagene, which extracts columns of genes from supplementary tables. Genes are given as human symbols even where the study used another organism, and not in the table's order.

Column: v1.xml-Table_1A-Large_PGs
Genes (14): ACAN, BGN, CSPG4, DCN, EPYC, FMOD, GPC6, HAPLN1, LUM, PRELP, PRG4, SDC2, SDC4, VCAN

Column: v1.xml-Table_1B-Gene
Genes (7): CHST14, CHST15, CHST3, CHST6, CHST7, PAPSS2, SLC26A2

Column: v1.xml-Table_1C-Gene
Genes (18): COL10A1, COL11A1, COL11A2, COL12A1, COL1A1, COL1A2, COL2A1, COL3A1, COL6A1, COL6A2, COL6A3, COL9A1, COL9A2, COL9A3, COMP, DPT, SERPINH1, TNC
